Paper: PMC11876052
Source: Rummagene, which extracts columns of genes from supplementary tables. Genes are given as human symbols even where the study used another organism, and not in the table's order.

Column: DataSheet2.xlsx-Endo1-DNA2
Genes (199): AAAS ABCA1 ABCD1 AIRE AMH AMHR2 ANGPTL3 ANOS1 APOB APOE AR ATR BBS1 BBS10 BBS12 BBS2 BBS4 BBS7 BBS9 BDNF BMP1 BMP15 BSND CACNA1H CBX2 CCDC8 CDC6 CDT1 CEP152 CEP63 CETP CHD7 CILK1 CLASP1 CLCNKA CLCNKB COL1A1 COL1A2 CPAP CRTAP CTXN2 CUL3 CUL7 CYB5A CYP11A1 CYP11B1 CYP11B2 CYP17A1 DHCR7 DHH DMRT1 DNMT3L DOCK7 DSE DUSP6 EGR1 EMX2 EPHX2 ESR1 ESR2 FBN1 FEZF1 FGD1 FGF17 FGF8 FGF9 FGFR1 FGFR2 FKBP10 FKBP4 FLRT3 FOXF2 FOXL2 FSHR GMNN GNRH1 GNRHR H6PD HOXA13 HS6ST1 HSD11B1 HSD11B2 HSD17B3 HSD3B2 IFITM5 IL17RD INSL3 KCNJ1 KISS1 KISS1R LDLR LDLRAP1 LEP LEPR LHB LHCGR LHX1 LHX9 LIPA LIPC LPL LTBR MACROD2 MAMLD1 MAP3K1 MC1R MC2R MC3R MC4R MCM4 MCM9 MID1 MKKS MKRN3 MKS1 MLX MRAP MRPS22 MTTP NFKB2 NIN NIPSNAP3B NNT NR0B1 NR3C1 NR3C2 NR5A1 NSMF NTRK2 NUP107 OBSL1 ORC1 ORC4 ORC6 P3H1 PAPSS2 PCNT PCSK1 PCSK9 PNPLA6 POLR2F POLR3A POLR3B POMC POR PPIB PROK2 PROKR2 PSMC3IP PTGDS RBBP8 RBM28 RIC3 RNF17 RNF216 RSPO1 RUNX2 SCNN1A SCNN1B SCNN1G SEMA3A SERPINF1 SERPINH1 SH2B1 SIM1 SLC12A1 SLC12A3 SLC26A3 SNX22 SOHLH1 SOX10 SOX9 SP7 SPRY4 SRD5A2 SRY STAR STON1-GTF2A1L SUPT3H SYNE1 SYNE2 TAC3 TACR3 TBX19 TMEM38B TRAIP TRMT10A TSPYL1 TSR2 TTC8 TUB URB1 WDR11 WNK4 WNT1 WNT4 WT1 ZDHHC24 ZFPM2

Column: DataSheet2.xlsx-Endo2-GATA3
Genes (213): ABCC8 ACADM ACAN ACBD6 ADAMTSL2 AGL AGPAT2 AIP AKT2 ALB ALDOB ALG3 ALMS1 ALPL AP2S1 APC ARMC5 ARNT2 ATP6V0A4 ATP6V1B1 B3GALNT2 BRCA1 BRCA2 BSCL2 C12orf43 CACNA1C CACNA1D CASR CAV1 CDC73 CDKN1A CDKN1B CDKN1C CDKN2A CDKN2C CDKN2D CEP128 CHEK2 CHURC1-FNTB CIDEC CLCN5 COMP CPT1A CPT2 CYP24A1 CYP27B1 CYP2R1 DCP1B DICER1 DIS3L2 DLK1 DMP1 DRD2 DUOX1 DUOX2 DUOXA1 DUOXA2 EGLN1 EGLN2 EIF2AK3 ELP4 ENPP1 EPAS1 ETFA ETFB ETFDH FAH FAM111A FAM20A FBP1 FGF23 FGFR3 FH FNTB FOXA2 FOXE1 GALNT3 GATA6 GCG GCGR GCK GCM2 GH1 GHR GHRH GHRHR GHSR GLI2 GLIS3 GLUD1 GNA11 GNAS GNG3 GPC3 H3-3A HADH HESX1 HK1 HMGA2 HMGCL HNF1A HNF1B HNF4A HRAS IGF1 IGF1R IGSF1 INS INS-IGF2 INSR IYD KCNJ11 KCNJ5 KCNQ1 KDM6A KIF1B KL KMT2D LHX3 LHX4 LIPE LMNA LMNB2 LRP5 LRRC56 MAX MDH2 MEN1 MERTK MET METTL1 MPI MTOR NEBL NEUROD1 NF1 NFIX NHERF1 NKX2-1 NKX2-5 NR1D1 NSD1 OTX2 PAX4 PAX6 PAX8 PDX1 PGM1 PHEX PHOX2B PIK3CA PLIN1 PMM2 POLD1 POU1F1 PPARG PPP1R3A PRKAR1A PRKCA PROP1 PSMB8 PTEN PTF1A PTH1R PTTG2 RET RFX6 SDHA SDHAF2 SDHB SDHC SDHD SECISBP2 SHH SHLD2 SLA SLC16A1 SLC16A2 SLC25A32 SLC26A4 SLC2A2 SLC34A1 SLC34A3 SLC52A1 SLC52A2 SLC52A3 SLC5A5 SOX2 SOX3 STAT5B STK11 TBC1D1 TBCE TBX1 TG THRA THRB TMEM127 TMEM186 TP53 TPO TRH TRHR TSHB TSHR TTR UBR1 UCP2 VDR VHL WFS1 WRN ZMPSTE24

Column: DataSheet2.xlsx-Endome1-H6PD
Genes (373): AAAS ABCA1 ABCC8 ABCD1 ACADM ACAN ADAMTSL2 AGL AGPAT2 AIP AIRE AKR1C2 AKT2 ALB ALDOB ALG3 ALMS1 ALPL AMH AMHR2 ANGPTL3 ANOS1 AP2S1 APC APOB AR ARMC5 ARNT2 ATP6V0A4 ATP6V1B1 ATR BANF1 BBS1 BBS10 BBS12 BBS2 BBS4 BBS7 BBS9 BLK BMP1 BMP15 BRCA1 BRCA2 BSCL2 BSND CACNA1C CACNA1D CACNA1H CASR CAV1 CAVIN1 CBX2 CCDC8 CDC6 CDC73 CDKN1A CDKN1B CDKN1C CDKN2A CDKN2C CDKN2D CDT1 CEL CEP152 CEP63 CGA CHD7 CHEK2 CIDEC CILK1 CLCN5 CLCNKA CLCNKB COL1A1 COL1A2 COMP CPAP CPT1A CPT2 CRTAP CUL3 CUL7 CYB5A CYP11A1 CYP11B1 CYP11B2 CYP17A1 CYP24A1 CYP27B1 CYP2R1 DHCR7 DHH DICER1 DIS3L2 DLK1 DMP1 DMRT1 DNA2 DNMT3L DRD2 DUOX1 DUOX2 DUOXA2 DUSP6 EGLN1 EGLN2 EGR1 EIF2AK3 EMX2 ENPP1 EPAS1 EPHX2 ESR1 ESR2 ETFA ETFB ETFDH FAH FAM111A FBN1 FBP1 FEZF1 FGD1 FGF17 FGF23 FGF8 FGF9 FGFR1 FGFR2 FGFR3 FH FKBP10 FKBP4 FLRT3 FOXA2 FOXE1 FOXF2 FOXL2 FOXP3 FSHR GALNT3 GATA3 GATA6 GCG GCGR GCK GCM2 GH1 GHR GHRH GHRHR GHSR GLI2 GLIS3 GLUD1 GMNN GNA11 GNAS GNRH1 GNRHR GPC3 H3-3A HADH HESX1 HK1 HMGA2 HMGCL HNF1A HNF1B HNF4A HOXA13 HRAS HS6ST1 HSD11B1 HSD11B2 HSD17B3 HSD3B2 IFITM5 IGF1 IGF1R IGSF1 IL17RD INS INSL3 INSR IYD KCNJ1 KCNJ11 KCNJ5 KCNQ1 KDM6A KIF1B KISS1 KISS1R KL KLF11 KMT2D LEP LEPR LHB LHCGR LHX1 LHX3 LHX4 LHX9 LIPA LIPE LMNA LMNB2 LRP5 MAMLD1 MAP3K1 MAX MC1R MC2R MC3R MC4R MCM4 MCM9 MDH2 MEN1 MERTK MET MID1 MKKS MKRN3 MKS1 MPI MRAP MRPS22 MTOR MTTP NEBL NEUROD1 NF1 NFIX NFKB2 NHERF1 NIN NKX2-1 NKX2-5 NNT NR0B1 NR3C1 NR3C2 NR5A1 NSD1 NSMF NTRK2 NUP107 OBSL1 ORC1 ORC4 ORC6 OTX2 P3H1 PAPSS2 PAX4 PAX6 PAX8 PCNT PCSK1 PDX1 PGM1 PHEX PHOX2B PIK3CA PLIN1 PMM2 PNPLA6 POLD1 POLR3A POLR3B POMC POR POU1F1 PPARG PPIB PPP1R3A PRKAR1A PRKCA PROK2 PROKR2 PROP1 PSMB8 PSMC3IP PTEN PTF1A PTGDS PTH1R PTTG2 RBBP8 RBM28 RET RFX6 RNF216 RNPC3 RSPO1 RXFP2 SCNN1A SCNN1B SCNN1G SDHA SDHAF2 SDHB SDHC SDHD SECISBP2 SEMA3A SERPINF1 SERPINH1 SH2B1 SHH SIM1 SLC16A1 SLC16A2 SLC25A32 SLC26A3 SLC26A4 SLC2A2 SLC34A1 SLC34A3 SLC52A2 SLC52A3 SLC5A5 SOHLH1 SOX10 SOX2 SOX3 SOX9 SPRY4 SRD5A2 SRY STAR STAT5B SUPT3H TAC3 TACR3 TBC1D4 TBCE TBX1 TBX19 TG THRA THRB TMEM127 TMEM38B TP53 TPO TRAIP TRH TRHR TSHB TSHR TSPYL1 TTC8 TTR TUB UBR1 UCP2 VDR VHL WDR11 WFS1 WNK4 WNT1 WNT4 WRN WT1 ZFP57 ZFPM2 ZMPSTE24

Column: DataSheet2.xlsx-Endome2-H6PD
Genes (379): AAAS ABCA1 ABCC8 ABCD1 ACADM ACAN ADAMTSL2 AGL AGPAT2 AIP AIRE AKR1C2 AKT2 ALB ALDOB ALG3 ALMS1 ALPL AMH AMHR2 ANGPTL3 ANOS1 AP2S1 APC APOB APPL1 AR ARMC5 ARNT2 ATP6V0A4 ATP6V1B1 ATR BANF1 BBS1 BBS10 BBS12 BBS2 BBS4 BBS7 BBS9 BLK BMP1 BMP15 BRCA1 BRCA2 BSCL2 BSND CACNA1C CACNA1D CACNA1H CASR CAV1 CAVIN1 CBX2 CCDC8 CDC6 CDC73 CDKN1A CDKN1B CDKN1C CDKN2A CDKN2C CDKN2D CDT1 CEL CEP152 CEP63 CGA CHD7 CHEK2 CIDEC CILK1 CLCN5 CLCNKA CLCNKB COL1A1 COL1A2 COMP CPAP CPT1A CPT2 CRTAP CUL3 CUL7 CYB5A CYP11A1 CYP11B1 CYP11B2 CYP17A1 CYP24A1 CYP27B1 CYP2R1 DHCR7 DHH DICER1 DIS3L2 DLK1 DMP1 DMRT1 DNA2 DNMT3L DRD2 DUOX1 DUOX2 DUOXA2 DUSP6 EGLN1 EGLN2 EGR1 EIF2AK3 EMX2 ENPP1 EPAS1 EPHX2 ESR1 ESR2 ETFA ETFB ETFDH FAH FAM111A FBN1 FBP1 FEZF1 FGD1 FGF17 FGF23 FGF8 FGF9 FGFR1 FGFR2 FGFR3 FH FKBP10 FKBP4 FLRT3 FOXA2 FOXE1 FOXF2 FOXL2 FOXP3 FSHR GAA GALNT3 GATA3 GATA6 GCG GCGR GCK GCM2 GH1 GHR GHRH GHRHR GHSR GLA GLI2 GLIS3 GLUD1 GMNN GNA11 GNAS GNRH1 GNRHR GPC3 H3-3A HADH HESX1 HK1 HMGA2 HMGCL HNF1A HNF1B HNF4A HOXA13 HRAS HS6ST1 HSD11B1 HSD11B2 HSD17B3 HSD3B2 IDS IDUA IFITM5 IGF1 IGF1R IGSF1 IL17RD INS INSL3 INSR IYD KCNJ1 KCNJ11 KCNJ5 KCNQ1 KDM6A KIF1B KISS1 KISS1R KL KLF11 KMT2D LEP LEPR LHB LHCGR LHX1 LHX3 LHX4 LHX9 LIPA LIPE LMNA LMNB2 LRP5 MAMLD1 MAP3K1 MAX MC1R MC2R MC3R MC4R MCM4 MCM9 MDH2 MEN1 MERTK MET MID1 MKKS MKRN3 MKS1 MPI MRAP MRPS22 MTOR MTTP NEBL NEUROD1 NF1 NFIX NFKB2 NHERF1 NIN NKX2-1 NKX2-5 NNT NR0B1 NR3C1 NR3C2 NR5A1 NSD1 NSMF NTRK2 NUP107 OBSL1 ORC1 ORC4 ORC6 OTX2 P3H1 PAPSS2 PAX4 PAX6 PAX8 PCNT PCSK1 PDX1 PGM1 PHEX PHOX2B PIK3CA PLIN1 PMM2 PNPLA6 POLD1 POLR3A POLR3B POMC POR POU1F1 PPARG PPIB PPP1R3A PRKAR1A PRKCA PROK2 PROKR2 PROP1 PSMB8 PSMC3IP PTEN PTF1A PTGDS PTH1R PTTG2 RBBP8 RBM28 RET RFX6 RNF216 RNPC3 RSPO1 RXFP2 SCNN1A SCNN1B SCNN1G SDHA SDHAF2 SDHB SDHC SDHD SECISBP2 SEMA3A SERPINF1 SERPINH1 SH2B1 SHH SIM1 SLC16A1 SLC16A2 SLC25A32 SLC26A3 SLC26A4 SLC2A2 SLC34A1 SLC34A3 SLC52A2 SLC52A3 SLC5A5 SMPD1 SOHLH1 SOX10 SOX2 SOX3 SOX9 SPRY4 SRD5A2 SRY STAR STAT5B SUPT3H TAC3 TACR3 TBC1D4 TBCE TBX1 TBX19 TG THRA THRB TMEM127 TMEM38B TP53 TPO TRAIP TRH TRHR TSHB TSHR TSPYL1 TTC8 TTR TUB UBR1 UCP2 VDR VHL WDR11 WFS1 WNK4 WNT1 WNT4 WRN WT1 ZFP57 ZFPM2 ZMPSTE24
